Gene lists read by software from the paper's tables and supplementary files (Rummagene). Names were converted to human gene symbols, whatever the organism studied; row order is not kept.

Genes (299): ACE2 ADA ADAMTS13 ADM AGRP ALCAM AMBP ANG ANGPT1 ANGPTL3 ANPEP AOC3 APOM ARTN AXIN1 AXL AZU1 BDNF BOC C1QTNF1 C2 CA1 CA3 CA4 CA5A CASP3 CCL11 CCL13 CCL14 CCL15 CCL16 CCL17 CCL18 CCL19 CCL2 CCL20 CCL22 CCL23 CCL24 CCL25 CCL28 CCL3 CCL4 CCL5 CCL7 CCL8 CD163 CD244 CD274 CD4 CD40 CD40LG CD46 CD5 CD59 CD6 CD84 CD93 CDCP1 CDH1 CDH5 CEACAM8 CES1 CFHR5 CHI3L1 CHIT1 CHL1 CNDP1 CNTN1 COL18A1 COL1A1 COMP CPA1 CPB1 CR2 CRTAC1 CSF1 CST3 CST5 CSTB CTRC CTSD CTSL CTSZ CXCL1 CXCL10 CXCL11 CXCL16 CXCL5 CXCL6 CXCL9 DCN DECR1 DEFA1 DLK1 DNER DPP4 EFEMP1 EGFR ENG EPHB4 F11 F7 FABP2 FABP4 FAP FAS FCGR2A FCGR3B FCN2 FETUB FGF19 GAS6 GDF15 GDNF GLO1 GNLY GP1BA GRN HAO1 HAVCR1 HGF HMOX1 HSPG2 ICAM1 ICAM2 ICAM3 IDUA IFNG IGFBP1 IGFBP3 IGFBP6 IGFBP7 IKBKG IL10 IL10RA IL10RB IL12B IL13 IL16 IL17A IL17C IL17D IL17RA IL18 IL1R1 IL1R2 IL1RN IL2 IL20RA IL27 IL2RB IL36R IL4 IL4R IL5 IL6 IL6R IL7 IL7R ITGAM ITGB1BP2 ITGB2 KIT KITLG LCN2 LEP LIF LIFR LILRB1 LILRB2 LILRB5 LPL LTA LTBP2 LTBR LYVE1 MARCO MB MBL2 MEGF9 MEPE MERTK MET MFAP5 MMP10 MMP12 MMP2 MMP3 MMP7 MMP9 MPO NCAM1 NGF NID1 NOTCH1 NPPB NRP1 NRTN NTF3 OSM OSMR PAM PAPPA PARP1 PCOLCE PCSK9 PDCD1LG2 PECAM1 PGLYRP1 PI3 PLA2G7 PLAUR PLTP PLXNB2 PON3 PRCP PRELP PROC PRSS2 PRSS27 PRTN3 PTPRS PTX3 QPCT RARRES2 REG1A REG3A REN RETN S100A12 SAA4 SCGB3A2 SELE SELL SELP SELPLG SERPINA12 SERPINA5 SERPINA7 SFTPD SIRT2 SLAMF1 SLAMF7 SOD1 SOD2 SORT1 SPARCL1 SPON1 SPON2 SPP1 SRC ST6GAL1 STAMBP STK4 SULT1A1 TCN2 TEK TF TFF3 TFPI TGFA TGFBI TGFBR3 TGM2 THBS2 THBS4 THPO TIE1 TIMD4 TIMP1 TIMP4 TNC TNF TNFRSF10A TNFRSF10B TNFRSF10C TNFRSF11A TNFRSF11B TNFRSF13B TNFRSF14 TNFRSF1A TNFRSF1B TNFRSF9 TNFSF10 TNFSF11 TNFSF12 TNFSF13B TNFSF14 TNXB TREML2 TRRAP TSLP UMOD VASN VCAM1 VEGFD VSIG2 XCL1
Column: mmc1.docx-0-Abbreviation
Caption: Supplementary material

Genes (32): ANG CCL18 CCL5 CD4 CD46 CFHR5 COL18A1 COMP CST3 FAS IGFBP6 LTA MEPE MERTK MFAP5 MMP12 NID1 PGF PLA2G7 PLXNB2 PRSS27 REN SERPINA7 SIRT2 SLAMF1 ST6GAL1 TNFRSF10A TNFRSF10B TNFRSF10C TNFRSF13B TNFRSF9 TNFSF11
Column: mmc1.docx-1-Abbreviation; mmc1.docx-3-Variable
Caption: Supplementary material

Genes (28): CCL20 CCL24 CHIT1 CTSD CTSL DCN GDF15 GDNF IL10RB IL17C IL1R1 IL27 IL6 LEP MB MMP12 PGF PLA2G7 PRSS27 REN SAA4 SLAMF1 TEK TFF3 TFPI TNFRSF11B TNFRSF9 UMOD
Column: mmc1.docx-4-Abbreviation; mmc1.docx-6-Variable
Caption: Supplementary material

Paper: PMC6355456
